Paper: PMC8106303
Gene lists read by software from the paper's tables and supplementary files (Rummagene). Names were converted to human gene symbols, whatever the organism studied; row order is not kept.

Column: pnas.202025167.nxml--Gene_name
Caption: and mass spectrometry analyses revealed the presence of ApoA1 in the finch HDL-like fraction (**Table 1**)  Zebra finch serum cholesterol is in ApoA1-containing fractionsA2MACTG1TFALBc4APOA1GPX1
Genes (6): APOA1, ALB, ACTG1, A2M, TF, GPX1
